Source: Rummagene, which extracts columns of genes from supplementary tables. Genes are given as human symbols even where the study used another organism, and not in the table's order.

Genes (143): ADRA1A, AIDA, ALKBH7, ANKRD30BL, ANKRD37, ANKRD45, ARMC2, ATF3, BET1, BMI1, C11orf65, C8orf34, CABIN1, CCDC149, CD38, CDC42SE2, CFAP61, CFAP69, CFAP70, CFAP74, CFAP77, CHCHD5, CHFR, CHLSN, CKB, CMIP, CNEP1R1, CNIH4, CNRIP1, DCAF15, DCDC1, DDA1, DOLK, DUSP12, EFCAB7, EIF2D, ESPL1, FAM13C, FAM32A, FAU, FEZ2, FGF7, FGF8, FKBP2, FPGS, FRMD4A, FYCO1, GCNT4, GNGT2, GPR157, HASPIN, HAUS6, HPS5, HTR4, INPP5A, JTB, KGD4, KIAA0513, KNTC1, LMBR1, MAJIN, MAP4K5, MC3R, MEAF6, MED29, MFSD11, MIPOL1, MIX23, MMD, MMS22L, MT-ND4, MTG1, MYD88, NAA60, NCKIPSD, NDUFAF2, NISCH, NLRP12, NLRP14, NLRP3, NPAT, NRBP1, PCGF1, PDXK, PGAP3, PGP, PIGC, PIGF, PIGL, PIGP, PIGV, PLLP, POLD3, PRMT5, PTTG1IP, RABL3, RAD18, RFFL, SFT2D1, SH3KBP1, SLC35A4, SLC35D4, SLC35F1, SLC7A6OS, SLC9A3, SMG6, SMPD2, SNAPC4, SNAPIN, SNX24, SPEF1, SPEF2, SPPL3, SPRING1, STN1, STX16, SYT3, TBC1D19, TBC1D5, TBCCD1, TBCE, TERB1, TIMCC, TIMM9, TM2D2, TMEM107, TMEM138, TMEM145, TMEM201, TMEM216, TMEM267, TPGS2, TTC21B, TTC6, UBL4A, UGCG, UQCC1, UQCR10, URB2, VPS37A, VPS41, ZDHHC4, ZDHHC8
Column: 1471-2164-14-204-S3.xlsx-A-Z_order-Short_prot_name_human
Caption: (14), vesicle and protein transport (16) including a RBH-ortholog to synaptotagmin, cell cycle regulation (1**3**)  Additional file 3Tables containing the primers and the criteria used to test the expression of a subset of Hydra -bo RNA-seq only and predicted-only genes with a summary of the results (Excel file)  Click here for file

Paper: PMC3764976
